Source: Rummagene, which extracts columns of genes from supplementary tables. Genes are given as human symbols even where the study used another organism, and not in the table's order.

Genes (7): LIPE, PNPLA2, SLC27A1, LPL, PCK2, FABP4, CD36
Column: db151213.nxml--Gene
Caption: at baseline in the IS compared with the IR group, after adjustment for %BF (**Table 2**)  Relative expression of genes related to glucose uptake and lipid metabolism in adipose tissue from IS and IR subjects at baseline and changes with weight gainGlut4FABP4PEPCKACC1CD36FATP1LPLHSLATGL

Paper: PMC5384627
